Paper: PMC13660069
Gene lists read by software from the paper's tables and supplementary files (Rummagene). Names were converted to human gene symbols, whatever the organism studied; row order is not kept.

Column: 12866_2026_5423_MOESM1_ESM.docx-0-Gene
Genes (5): EPO ACADL VEGFA CPT2 ACOX1
